Paper: PMC3766266 (part 59 of 105)
Gene lists read by software from the paper's tables and supplementary files (Rummagene). Names were converted to human gene symbols, whatever the organism studied; row order is not kept.

Column: 1476-4598-12-70-S6.xlsx-c2_all_v3_1_symbols_7ARACNE_FAe-Unnamed_139
Genes (757): A4GALT, AAAS, ABCG5, ABTB2, ACBD3, ACD, ACE2, ACOT9, ACP2, ACSS3, ACTR10, ACYP2, ADAM12, ADGRG6, ADGRL1, ADGRL2, ADH6, ADIPOR2, ADO, AEBP2, AFF4, AFP, AGGF1, AGPAT4, AHSG, AIG1, AK4, AKAP13, ALCAM, ALDH1A1, ALDH1A2, ALOX12, ALX3, ANAPC13, ANAPC4, ANGPT1, ANGPTL1, ANGPTL5, ANKFY1, ANKRD1, ANP32A, AP1S2, AP2A2, APC, APH1B, APOBR, APOL6, APPL1, AQP1, ARAP2, AREL1, ARF4, ARHGAP33, ARHGEF19, ARHGEF9, ARMC7, ARNT2, ARX, ASF1B, ASH2L, ASL, ATCAY, ATG14, ATG5, ATIC, ATP10B, ATP11A, ATP1A1, ATP2B4, ATP2C2, ATP5F1A, ATP5IF1, ATP5PF, ATP6V1G1, AURKA, AZGP1, B4GALT1, B4GALT5, B9D1, BAG2, BCAT1, BCL2, BHLHE22, BKGD, BLCAP, BLK, BLNK, BLVRB, BMP8A, BMPR1B, BPHL, BSG, BTBD10, BUB3, BZW2, C12orf75, C19orf33, C1GALT1C1, C1S, C1orf174, C1orf210, CA4, CAMLG, CANX, CAP1, CAPN2, CAPN5, CCDC186, CCDC50, CCDC71, CCDC81, CCL11, CCL20, CCL5, CCL7, CCN2, CCNA1, CCNB1, CCNB2, CCND2, CCNE1, CCNG2, CCT6B, CD164, CD24, CD300A, CD3E, CD47, CD53, CD58, CDC27, CDC42EP3, CDC6, CDC7, CDH1, CDH17, CDK14, CDK16, CDK2, CDKN1C, CDKN2C, CDKN3, CDR2, CEACAM5, CEBPB, CENPC, CENPE, CENPQ, CERK, CES3, CFB, CHAF1B, CHPF2, CHPT1, CHST15, CHST2, CITED1, CITED2, CKB, CLDN14, CLEC12A, CLU, CNN3, COL18A1, COL2A1, COMTD1, CPA4, CPEB2, CPOX, CR1L, CSH2, CSN3, CSRNP2, CST4, CTNNA1, CTPS2, CTSL, CUL2, CXCL16, CXCR4, CYB5B, CYB5R1, CYLD, CYP4F12, CYP7B1, DAAM1, DBP, DCAF4, DCP1A, DCTD, DCXR, DDX18, DDX51, DEAF1, DEGS2, DEK, DENND5A, DHCR24, DHFR, DMD, DNAJB6, DNAJC10, DOCK2, DOCK8, DOLK, DOP1B, DPY19L1, ECE1, EFHD2, EFNA5, EFS, EGR2, EIF1AX, EIF3H, EIF4A3, EIF5, EIF5A, ELL2, ELOVL3, ELOVL6, ELOVL7, EMP1, EMX1, ENAH, ENDOD1, ENG, EOMES, EPB41L3, EPHA4, EPHX1, ERG28, ERGIC3, ESRP1, ETFA, ETNK1, F11, FADS1, FAM161A, FAM193A, FAM199X, FAM216B, FASN, FBN2, FBXO46, FBXO5, FBXO8, FBXW2, FBXW5, FCSK, FDFT1, FGF18, FGFR1OP2, FGFR2, FHAD1, FIG4, FILIP1L, FLT1, FNBP1, FRAS1, FUCA1, FYN, G3BP2, GABARAPL2, GALK2, GALNT7, GBF1, GDPD2, GET1, GFPT2, GGCT, GHR, GINS3, GKN2, GLIPR1, GLIPR2, GLRX, GLS, GLYR1, GMIP, GMNN, GNG10, GNRHR, GOLGA8A, GOLIM4, GOLPH3L, GPR85, GPRASP2, GPS2, GSK3B, GTF2E2, GUCY1B1, GZMA, H2AC14, H2AZ1, H4C3, H6PD, HABP2, HBA2, HBB, HCAR2, HCFC1R1, HDAC4, HDDC2, HELLS, HHEX, HIP1R, HLA-E, HMGXB3, HMMR, HNRNPA2B1, HOXC10, HOXC5, HPCAL1, HPS4, HS2ST1, HSD17B7, HSPB2, HSPE1, HYOU1, IFI44L, IFI6, IFIT1, IFITM1, IFNL2, IGF1R, IGFBP1, IGFBP2, IGFBP4, IGSF6, IL1RN, INSIG1, INSM1, INTS6, IRF6, IRGQ, ITGA1, ITGA4, ITGAX, ITGB1, ITGB8, IVNS1ABP, JMJD1C, KARS1, KAT6B, KCNH2, KCNN4, KIAA1217, KIF21A, KIF22, KIF23, KIF2C, KIF3C, KLRK1, KPNA2, KPNB1, KPTN, KRAS, KRT6B, L1TD1, LAPTM5, LBR, LCA5, LGALS1, LGALS2, LGMN, LHX3, LILRB4, LMAN1, LMCD1, LMNB1, LNPEP, LRPAP1, LRRC45, LRRC4C, LRRFIP1, LUM, LY6G6D, LY6H, LYL1, MAD2L1, MAF, MAFG, MAN2A1, MAP1LC3A, MAP1LC3B, MAP2K1, MAP3K5, MAP4, MAPK1, MAPK7, MAPKAPK2, MAST3, MASTL, MAT2A, MAT2B, MBLAC1, MDFI, MECP2, MED8, MEGF10, MEIS2, MELTF, MET, MFAP2, MFAP5, MICAL2, MICB, MID1, MINDY2, MNDA, MOB4, MOV10, MRPL2, MRPL57, MRPS15, MRPS33, MSI1, MST1R, MT1A, MT1X, MT2A, MTX2, MUC1, MYBPC1, MYH2, MYL1, MYLK, MYO1D, NAMPT, NCAM1, NCKAP5, NCR3, NDC1, NDEL1, NDUFB2, NEB, NECTIN1, NEDD4, NEGR1, NEK2, NENF, NFKB2, NHLRC3, NMT1, NOS3, NPHP3, NPS, NPW, NQO1, NR2F2, NR3C2, NRIP1, NSMCE4A, NT5C3A, NUCKS1, NUCLEOLIN, NUDT3, NUP58, OCA2, ODC1, OGFR, OGN, OGT, OR1J2, OR5D18, OR6B3, ORC6, OSMR, OTUD3, OXA1L, OXR1, P2RX4, P2RY10, P3H2, P3H4, PABPC1, PABPN1, PADI2, PALMD, PAPOLA, PARP1, PARP6, PARPBP, PCMT1, PCNA, PCSK1, PCYOX1L, PCYT2, PDCD10, PDE12, PDE8A, PDSS1, PFKFB1, PGR, PGRMC2, PHB1, PHF10, PHLDA2, PHTF2, PIK3R6, PIP4P1, PIPOX, PITPNM1, PITRM1, PLA1A, PLEKHB2, PLK2, PLOD2, PLS3, PLXNA4, PMAIP1, PNPLA8, POLR2B, POM121, PPFIBP1, PRB3, PRCC, PRCP, PRKCI, PSAP, PSG5, PSMA1, PSMC6, PSMD11, PSMD8, PTGER4, PTN, PTPN22, PTPN5, PTPRK, PTX3, PURA, QDPR, QPCT, QTRT2, R3HCC1L, RAB13, RAB3B, RAB6A, RAB8B, RABEPK, RACK1, RAD21, RAD51AP1, RAD54B, RAN, RANBP6, RAP2A, RAPGEF4, RASA2, RBL2, RBM3, RBMS1, RBP1, RBX1, RCHY1, RCSD1, REEP1, REX1BD, RFC1, RFC4, RFC5, RGCC, RHOT1, RIF1, RIMS2, RIN2, RIOK3, RIPOR2, RNASE1, RNASEH2A, RNF138, RNF14, RNF145, ROCK2, RPL11, RPL22, RPL22L1, RPL36A, RPS20, RPS21, RSRC2, RTP1, RTP4, RUFY3, RUVBL1, RYBP, SACM1L, SALL1, SAT1, SCN3A, SCNN1A, SEC23B, SEC31B, SEC63, SECISBP2L, SELENOH, SELENOM, SEPTIN9, SERPINF1, SFN, SFRP2, SFXN1, SHISA6, SIDT1, SIPA1, SIX1, SLC12A6, SLC16A3, SLC1A1, SLC25A39, SLC2A1, SLC2A5, SLC38A6, SLC45A4, SLC50A1, SLC6A6, SLC7A5, SLC7A8, SLCO4A1, SLFN12L, SMAD7, SMARCA4, SMARCD3, SMURF2, SNCG, SOCS1, SOCS2, SOCS3, SOD1, SON, SOX3, SPACA4, SPATA6, SPATS2, SPN, SPRYD3, SQLE, SRGN, ST8SIA4, STEAP1, SUCNR1, SUGT1, SUN2, SUZ12, SYMPK, SYNRG, SYS1, TAC1, TAF13, TAGLN, TANK, TAOK2, TARDBP, TAX1BP1, TBC1D8, TBC1D9, TBX15, TBXA2R, TDRD7, TEKT5, TGFBR3, THAP11, THBD, THOC1, THY1, TLK1, TLR7, TM4SF1, TMCC2, TMCC3, TMED10, TMED3, TMEM117, TMEM141, TMEM238, TMEM33, TNFAIP6, TNFAIP8, TNFRSF9, TNFSF10, TNFSF13B, TNNC1, TNS1, TOMM34, TOP2A, TPH1, TPX2, TRAF3IP3, TRAF7, TRAIP, TRIM38, TRPC3, TSHR, TSPAN2, TSPAN9, TSPO, TTK, TUBA1A, TUBB, TUBB4A, TUBGCP3, TULP4, TXN, TXN2, TXNIP, TXNRD1, TYMS, U2AF1, UAP1L1, UBA52, UBE2C, UBE2Z, UBFD1, UBR5, UEVLD, UFD1, UPF3A, UQCR11, UQCRH, USP39, USP6, VAMP3, VARS1, VCAM1, VCP, VEGFD, VHL, VILL, VLDLR, VPREB1, VPS33A, WARS1, WASHC5, WBP1, WDR3, WSCD2, XPA, YBX3, ZBED2, ZBTB18, ZCCHC18, ZDHHC11, ZFP82, ZFYVE16, ZMAT3, ZMYM5, ZNF117, ZNF124, ZNF273, ZNF280D, ZNF292, ZNF397, ZNF451, ZNF506, ZNF711, ZXDC

Column: 1476-4598-12-70-S6.xlsx-c2_all_v3_1_symbols_7ARACNE_FAe-Unnamed_140
Genes (751): AARS1, ABCA12, ABCC1, ABCC10, ABCC8, ABHD2, ACADL, ACAT1, ACYP2, ADA2, ADAM12, ADAMTS15, ADAMTS8, ADCY4, ADCY7, ADGRE2, ADK, ADM, ADRA1B, ADRA2B, ADSL, AGPAT2, AHCTF1, AKAP12, AKAP17A, AKR1A1, ALAS2, ALDH3A2, ALKBH1, ALOX12, ALOX5, AMPD3, AMY1A, ANGPT2, ANGPTL2, ANGPTL4, ANKRD10, ANTXR1, AOPEP, AP1B1, APAF1, APBB1IP, APOBEC3B, AQP8, AR, ARFGAP2, ARHGAP19, ARK2C, ARMCX4, ATP11A, ATP1B1, ATP5F1A, ATP5PF, ATP6V0E2, ATPAF1, AXIN2, AZI2, B3GNT5, B4GALT1, B9D2, BACE2, BCL11B, BCL7A, BHLHE23, BICDL1, BLVRB, BRS3, BTG3, BUB3, C4BPB, C6, C7, CAMK2A, CAMK2B, CAPG, CAPN2, CAPZA1, CARNMT1, CASP4, CASP6, CASP8AP2, CBLB, CBX4, CCDC50, CCDC71, CCDC71L, CCL16, CCL2, CCL4, CCN4, CCND1, CCNE1, CCNF, CCNJ, CCT2, CD14, CD151, CD177, CD1D, CD200, CD27, CD3D, CD47, CDC14A, CDC16, CDC25C, CDC42, CDC42EP1, CDC45, CDC7, CDH26, CDH4, CDK7, CDK8, CDKAL1, CDKN1B, CENPM, CENPN, CEP68, CERK, CERS4, CFL1, CHCHD5, CHD1, CHDH, CHEK2, CHTOP, CITED1, CKLF, CMTM6, CNIH2, CNKSR1, CNOT2, CNTNAP1, COL3A1, COL4A1, COQ2, COX6B2, COX7A2L, COXFA4L2, COXFA4L3, CPAP, CRAT, CRELD1, CRIM1, CROCC, CRTAC1, CRTC1, CSDC2, CSH2, CTC1, CTDP1, CTRB1, CTSB, CTSE, CX3CL1, CXCL5, CXCL8, CXCR4, CYB5A, CYBRD1, CYP1B1, CYP4V2, CYP7B1, DARS1, DCAF6, DCP1A, DDIT4, DDX23, DEDD, DEK, DEPTOR, DHRS9, DIO2, DIRAS1, DKK1, DLK1, DLX1, DOK7, DPYSL3, DRC8, DSP, DYNLT2B, DYNLT4, E2F5, EAF2, ECHDC2, ECI2, ECSIT, EDN3, EGFR, EIF2B4, EIF3F, EMB, EMP1, EMP2, ENC1, ENTPD5, EP300, EPN1, ERCC3, ERICH6, ERMAP, ETNK2, ETV3, EVL, F13A1, F7, FA2H, FADD, FADS3, FAM117A, FAM168B, FAM185A, FBXL3, FBXO22, FERMT2, FFAR4, FGA, FGF1, FGFR1, FGG, FH, FKBP11, FKBP1A, FLOT2, FNDC3A, FNDC5, FOXA1, FOXA2, FOXB2, FOXD1, FOXF1, FPR2, FRMD5, FSHB, FURIN, FXYD1, FXYD3, FYB1, FZR1, G2E3, GABBR2, GABPB1, GADD45G, GAR1, GAREM1, GARRE1, GCLM, GDF15, GFUS, GGNBP2, GK, GLDC, GLIPR1, GLMN, GLO1, GLS, GNAL, GNG11, GOLGA8H, GOLT1B, GPA33, GPR12, GPR17, GPR37L1, GPSM3, GRB14, GRB2, GRK5, GSPT1, GSTO1, GSTT1, GTF2H4, GTF3C6, GUCA2A, GUCY1A2, GZMH, H2BC1, HACL2, HAS2, HBG1, HBZ, HCAR3, HEATR3, HEBP2, HES7, HEYL, HIKESHI, HIPK4, HMMR, HNRNPU, HOXD10, HP, HRAS, HRH4, HROB, HS3ST3A1, HSD11B2, HSF2, HTR1A, HTR2C, HTRA1, ICAM1, ICAM3, ID3, IFI44, IFITM2, IFNGR2, IGF2BP3, IKBKE, IL9R, IMPDH1, INF2, INSL5, IPCEF1, ISG20, ITGA2, ITGAX, ITM2B, ITPKA, JAZF1, JCAD, JUN, JUNB, KANK1, KCNC2, KCNJ1, KCNS2, KCTD12, KDR, KEAP1, KIF11, KIF18B, KIF5C, KLHL20, KLRC1, KRT17, KRT7, LARP6, LGALS13, LGALS3, LGALS8, LHX4, LIG3, LPL, LRATD2, LRP10, LRP8, LRRC25, LRRC63, LY96, LYZL6, MACO1, MAD2L2, MAFB, MAP1B, MAP2K2, MAP3K4, MAP6, MAPK3, MARCHF9, MCAM, MCC, MCM10, MED10, MED12, MFGE8, MFHAS1, MGP, MICAL2, MICALL1, MICALL2, MINDY1, MIS18BP1, MLX, MMD, MMP14, MMP2, MND1, MORC2, MPDU1, MRPL18, MRPS10, MRTFA, MTMR14, MUC5B, MVP, MXD4, MYADM, MYBPC1, MYO10, MYRIP, NAGLU, NAT1, NCAPG, NDC80, NDUFB1, NDUFB9, NDUFS7, NDUFS8, NENF, NEU1, NFASC, NFE2L2, NFIB, NFIX, NFKB2, NFKBIB, NGLY1, NID2, NINJ1, NIPBL, NIPSNAP2, NKX2-3, NLN, NME2, NMI, NMU, NOAZFP, NOC2L, NPM1, NPTXR, NREP, NRIP1, NT5C3A, NUFIP1, NUP160, OIP5, OLFM1, OPA1, OPLAH, OPTN, OR5L1, OR8D1, OSMR, OTUD3, OTULINL, OVOL2, OXCT1, P2RY10, P4HA2, PAIP1, PAQR7, PARPBP, PARVB, PASK, PAXIP1, PCK2, PCLAF, PCMT1, PCNA, PCOLCE2, PCSK1, PCSK5, PDCD2, PDE8B, PDGFC, PDZD11, PDZD2, PDZK1, PEDS1-UBE2V1, PEG10, PER2, PEX1, PFKFB3, PFKFB4, PGAP1, PGF, PGRMC2, PHB2, PHF21A, PHLPP1, PIGR, PIK3CD, PIM1, PITPNM1, PLAUR, PLCB4, PLCD4, PLCG1, PLCH1, PLD2, PLEK, PLEKHA3, PLEKHB2, PLK4, PLS1, PLS3, PLVAP, PMEPA1, PMFBP1, PNN, POLE, POLE2, POLE3, POLG, PPARD, PPBP, PPIF, PPP1R15A, PPP1R2, PPP1R7, PPP2CA, PPP2R1A, PPP3R1, PPP4R3A, PREB, PRELP, PRKAA1, PRKCA, PRMT2IP, PRPF38A, PRSS23, PRXL2B, PSMC3IP, PSMD1, PSMD9, PSME4, PTGS2, PTP4A3, PTPN14, PTPRC, PTPRE, PURA, PXMP4, RAB34, RAB3D, RAB4A, RACGAP1, RALGAPA2, RANBP1, RANGAP1, RAP2B, RAPGEF6, RASSF8, RBIS, RBM14, RBM3, RBM8A, RBMS3, RCHY1, RERG, RFC1, RFTN1, RFX5, RGS2, RGS4, RGS5, RHAG, RHOF, RNASE4, RND3, RNF111, RNF141, RNF213, RO60, RPA1, RPA3, RPL12, RPL18, RPL27A, RPL4, RPN1, RPP30, RPS18, RPS26, RPS29, RPS6KA2, RPS6KA6, RRM1, RSAD2, RSPO1, S100A4, S100B, S100P, S1PR3, SAE1, SCAMP2, SCAMP3, SCARA3, SCHIP1, SCN1B, SCN3B, SCNN1B, SCRN1, SCRT1, SDHC, SEC14L2, SELENOP, SEMA5A, SEMA7A, SEMG2, SEPHS1, SERINC3, SERPINA5, SERPINB6, SERPINE1, SERPING1, SERTAD2, SF1, SF3A2, SFPQ, SGK1, SH2D2A, SH3BP4, SIRPA, SIX5, SKP1, SLC12A8, SLC16A5, SLC16A7, SLC18A1, SLC19A2, SLC1A2, SLC20A2, SLC25A15, SLC2A1, SLC2A2, SLC2A5, SLC44A4, SLC4A2, SLC5A12, SLC5A3, SLC6A2, SLC6A6, SLC7A5, SLX9, SMAD7, SMARCC1, SMG5, SNRK, SOCS2, SOD3, SORCS3, SOWAHA, SPAG5, SPINT2, SPIRE1, SPTBN1, SRPX, SRSF1, STAT5A, STEAP1, STK11, STMN4, STOM, STRA6, STRBP, STX3, SULF1, SYNGR3, SYNJ1, SYNPO2L, TANK, TAPT1, TASL, TBC1D8B, TBL3, TCOF1, TDG, TET1, TFCP2, TFDP2, TGFBR1, TGM5, THBS2, TIGAR, TIMCC, TIMM21, TKFC, TLK1, TM4SF1, TM4SF20, TMEFF1, TMEM139, TMEM164, TMEM185B, TMEM65, TMPO, TMSB10, TMX3, TNFAIP3, TNFRSF10B, TNNT1, TOP2A, TP53BP2, TPD52, TPI1, TPM1, TRABD, TRAF3IP3, TRAF4, TRAM2, TRIM21, TRIM45, TRIO, TRPC7, TSC22D1, TSPAN31, TSPAN4, TSPYL4, TTF2, TTK, TULP4, TXLNG, TXN, UAP1L1, UBA3, UBA52, UBE2E1, UBE2I, UBE2S, UBE2V2, UBXN8, UCHL1, UCP2, ULK3, UNC13D, USP12, USP6NL, VASH1, VDAC3, VEGFB, VPS13A, VWF, WASHC2C, WBP11, WDR3, WDR43, WIPI1, WNT5A, WWOX, XPA, XRCC4, YBX3, ZBTB38, ZBTB7C, ZFAND5, ZHX2, ZMAT4, ZNF195, ZNF227, ZNF260, ZNF281, ZNF292, ZNF506, ZNF571, ZNF638, ZNF697, ZNRD2

Column: 1476-4598-12-70-S6.xlsx-c2_all_v3_1_symbols_7ARACNE_FAe-Unnamed_141
Genes (753): ABAT, ABCG1, ABHD5, ABR, ABTB3, ACADM, ACP3, ACSM3, ACTL6B, ADD2, ADGRA3, ADGRG6, ADGRV1, ADRA1A, ADRB1, ADRM1, AFF1, AKAP1, AKR1B1, ALDH1A1, ALDH2, ALDH3A2, ALDOC, AMFR, AMOTL1, ANAPC5, ANK3, ANPEP, ANXA2, AP1B1, AP2B1, AP5M1, APEX1, APP, ARAF, ARHGEF40, ARHGEF7, ARL4A, ARMCX3, ARNT, ARSA, ASB8, ATP12A, ATP2B4, ATP4B, ATP5F1D, ATP6V0E1, ATP6V1A, ATXN10, AURKA, BAALC, BABAM1, BAMBI, BANF1, BARD1, BBOF1, BCL11A, BDKRB1, BDNF, BMP6, BPIFA1, BRD9, BRI3BP, BSG, BTN2A1, C12orf60, C1S, C1orf53, C5AR1, C6orf118, CA12, CACHD1, CAMK2A, CAMK2B, CAMP, CAV2, CAVIN1, CAVIN2, CBS, CCDC17, CCDC38, CCDC80, CCL17, CCNB1, CCNG1, CCR3, CCT5, CD24, CD38, CD48, CDC14B, CDC40, CDC42EP3, CDCA7, CDHR4, CDK13, CDK2AP2, CDK8, CDKN2A, CEBPA, CELA1, CEMIP, CENPE, CENPI, CEP57, CFAP263, CFDP1, CHD1, CHGA, CHM, CHMP3, CHRNA5, CHST3, CHTOP, CIDEC, CISH, CITED2, CKLF, CKS1B, CLEC1B, CLEC2D, CLIC6, CLVS1, CMKLR1, CMPK1, CNR2, CNTROB, COL20A1, COL5A1, COLGALT1, COPB2, CORIN, COX14, COX4I2, COX5A, COX6C, COX7B, COXFA4, CPB1, CPEB2, CPPED1, CRADD, CREB3L2, CREBZF, CSF1R, CSTB, CTPS2, CTSD, CTSL, CUL4A, CUX1, CXCL1, CXCR5, CYFIP1, CYP4V2, DCDC2, DCTPP1, DDX42, DENND2A, DGKG, DHX29, DLG3, DMPK, DNA2, DNAJB6, DNAJC1, DNTTIP2, DSG2, DTL, DUSP16, DUSP2, DYNLT3, DYNLT5, EBP, ECM1, ECT2, EDAR, EFS, EIF2AK4, EIF4A2, ELP6, EMILIN1, ENDOG, ENG, EPAS1, EPB41L3, EPHB2, EPS15, EPS8L2, EREG, ERO1A, ESCO2, ETS2, EXOC5, EXOSC2, F2, F2RL1, FABP2, FABP7, FAF2, FAM178B, FANCD2, FARP1, FBXO34, FCER1A, FDPS, FEZ2, FGF1, FGF11, FGF13, FGFR3, FIRRM, FKBP1A, FMO5, FN1, FOS, FOSL2, FOXR1, FSCN1, FURIN, FUT2, FZD2, G6PC1, GALNT11, GBP7, GDI2, GEM, GIPC1, GIT2, GLRX2, GLS2, GMEB2, GMNN, GNB1, GNB4, GNG11, GNG12, GNGT1, GNL2, GOLPH3, GPBAR1, GPR18, GRB14, GRB2, GRIA1, GSDME, GSTM4, GTF2A1L, GTF2A2, GTSF1, GUK1, H2AC15, H3C8, H4C2, HBEGF, HCCS, HDAC2, HDLBP, HERC4, HES1, HGD, HILPDA, HLA-F, HMX3, HOMER3, HOXA10, HOXC8, HPGD, HPSE, HS6ST2, HSD17B10, HSD17B4, HSP90AB1, HSPB8, HYCC1, ICAM1, ID3, IDS, IFI16, IFT70A, IGF2, IGF2R, IGLL1, IHH, IL10RA, IL10RB, IL11, IL1B, IL33R, IL4I1, IL6R, IMPA2, INKA2, INPP5J, IPO9, ISG15, ISLR, ISOC1, ITGA2B, ITGA3, ITGAV, ITGB1, ITGB2, ITGB5, ITGB7, ITPR1, JAG1, KALRN, KANK2, KAT2B, KCNH2, KCNJ13, KCNJ2, KCNJ5, KCNK3, KIF2A, KIF4B, KLF13, KLF6, KLF9, KLHL9, KRT32, KYNU, LACC1, LACTB, LAMTOR2, LAPTM5, LATS2, LCAT, LDHB, LEPROTL1, LHFPL2, LIF, LIMCH1, LIMS3, LIPG, LMBR1, LMNB1, LMO1, LOXL4, LPAR3, LPL, LRIG3, LRP8, LRRC23, LRRC26, LRRC8E, LRRFIP1, LSM4, LY6E, LYPLA2, M6PR, MAD2L1, MAF1, MAFF, MAN2B2, MANF, MAP2K3, MAP2K5, MARCKS, MASP1, MCM10, MCM6, MCUB, MEF2C, MEIS2, MEPCE, MINK1, MKI67, MLF2, MLXIPL, MMP15, MMP19, MNAT1, MOSPD1, MRPS21, MRPS23, MS4A6A, MSH2, MSMO1, MT1F, MT1G, MT2A, MTFR2, MTMR6, MTO1, MUC19, MUTYH, MYG1, MYL12A, NAA15, NAA50, NAB2, NAV3, NDEL1, NDRG1, NDST2, NDUFS2, NDUFS4, NES, NETO2, NEXN, NFAT5, NFX1, NHLRC2, NHLRC3, NIPBL, NIT1, NKG7, NKIRAS2, NLN, NMT2, NNAT, NNT, NOAZFP, NPDC1, NPY1R, NR4A3, NRGN, NRXN3, NUCB1, NUCKS1, NUMA1, NUP153, NUP85, NUP88, NXPE2, OLA1, OR2F2, OR5D14, ORM1, OSBPL1A, OSER1, OSMR, OVOL2, P2RX1, P2RX2, P2RY14, P4HTM, PA2G4, PACSIN2, PADI3, PAIP2B, PAK1IP1, PALLD, PALM2AKAP2, PALS1, PAM16, PAPSS2, PAQR3, PARK7, PARP1, PARP2, PATJ, PATL1, PBK, PCBP1, PCDH1, PCDH17, PCK2, PDAP1, PDE2A, PDLIM5, PDPK1, PDX1, PDXDC1, PDZRN4, PEBP1, PER2, PEX19, PFDN2, PGBD5, PGF, PHB1, PHRF1, PIGS, PIK3R1, PIK3R4, PINK1, PKD1, PKD2, PLA2G2F, PLA2G5, PLAAT4, PLCB2, PLEKHA3, PLEKHA5, PLIN4, PLOD1, PLPP2, PLTP, PLXND1, PMEPA1, PNLIPRP1, PNP, PNPLA2, POLR3GL, POLRMT, POSTN, PPP1R35, PPP1R3C, PPP2CB, PPP2R1B, PPP2R2C, PPP2R5B, PPP3CB, PPP3R2, PPP6R2, PRAF2, PRICKLE1, PRIM2, PRKACB, PRKAR2B, PRKCB, PRKCQ, PRKCZ, PRNP, PROS1, PROZ, PRRX1, PRSS22, PSIP1, PSMA3, PSMB3, PSMB6, PSMD10, PSMD2, PTGER4, PTGR2, PTK2, PTP4A1, PTPN3, PTPRE, PTPRM, PTPRS, PURB, PVR, PXDN, PXN, PYCR1, PYCR3, RAB11A, RAB11FIP3, RAB3A, RACGAP1, RAD23A, RAD51, RAD51AP1, RAN, RAPGEF3, RASSF5, RB1CC1, RBBP7, RBM14, RBM4, RBM47, RBP5, RBPMS, RCCD1, REEP5, RERE, RETNLB, REV3L, RFX5, RGS20, RGS4, RGS9, RIN2, RIPPLY3, RNASE4, RND3, RNF14, RNF144B, RNF170, RNF20, ROR1, RPA2, RPL13, RPS27, RPS27A, RRAGA, RRS1, RSPH6A, RUNX1T1, RXFP4, SALL4, SAMD4A, SAMSN1, SAV1, SCUBE2, SDCBP2, SEC11C, SEH1L, SELENOP, SEMA4D, SEMA5B, SERBP1, SERHL2, SERINC3, SERPINB1, SERPINE1, SERPINE2, SERPINF1, SESN1, SFR1, SKA3, SKAP1, SLC14A1, SLC18B1, SLC19A1, SLC1A3, SLC25A27, SLC25A4, SLC2A3, SLC2A8, SLC30A1, SLC35G1, SLC39A10, SLC8A3, SMAD4, SMARCA2, SMG1, SMPDL3A, SMURF1, SNAP91, SNRK, SOAT1, SOCS7, SON, SOX4, SOX9, SP140, SPATS2L, SPDYE1, SPINK2, SPOCK1, SPRR1B, SPRR2F, SPRYD3, SPTBN1, SRSF5, SRSF8, SSB, SST, ST3GAL1, ST6GALNAC5, STAR, STAT5B, STK10, STK17B, STOM, STX16, STX8, SYNC, SYNCRIP, SYTL2, TACC1, TADA2B, TAGLN, TBC1D10C, TCAF1, TCF12, TCF21, TCF4, TCF7L1, TCFL5, TEAD2, TGFB1, TGFBI, TGFBR2, TGM5, TIGAR, TIMM29, TIMP1, TIPARP, TJP1, TJP2, TLR8, TMCC1, TMEM109, TMEM116, TMEM160, TMEM167A, TMEM179, TMEM38A, TMEM50B, TMT1A, TNF, TNFAIP6, TNFRSF10B, TNFRSF12A, TNFRSF21, TNFRSF25, TNFRSF9, TNFSF9, TNS2, TOP2A, TP53BP2, TPP1, TRAFD1, TRAIP, TRDN, TRIM21, TSC22D1, TSPAN8, TSR1, TTC9, TUBD1, TUFM, TUG1, TUSC2, TYMP, UBTF, UCP2, UGCG, UPF2, URB2, USP1, USP48, VAMP1, VAT1, VAV2, VAV3, VCAN, VCL, VEGFA, VEGFD, VOPP1, VPS11, VSIG4, WDR31, WDR45, WRAP73, WSB1, WTAP, XPO1, XPOT, XRCC5, YOD1, ZBED5, ZBTB16, ZCCHC24, ZDHHC20, ZDHHC6, ZER1, ZFYVE1, ZHX2, ZIC1, ZNF274, ZNF34, ZNF395, ZNF750, ZSCAN1

Column: 1476-4598-12-70-S6.xlsx-c2_all_v3_1_symbols_7ARACNE_FAe-Unnamed_142
Genes (747): ABCA5, ABCB11, ABCC2, ABHD2, ABHD3, ABL1, ACP3, ACTN2, ADAM19, ADAMTS4, ADGRG2, ADK, ADM, ADRA2A, ADRB1, AGFG2, AGL, AGO2, AGPAT2, AGR2, AHNAK2, AKAP1, AKR1C2, AKT2, AKT3, ALDH18A1, ALDH2, ALDH5A1, ALG14, AMIGO2, AMOTL2, ANGPTL3, ANKLE2, ANXA10, ANXA3, ANXA6, AOAH, AOX1, APEX1, APOD, APOE, APRT, ARAP1, AREG, ARF4, ARFIP1, ARHGAP19, ARHGDIB, ARRB1, ATF7IP, ATG12, ATP13A3, ATP2A1, ATP2C1, ATP5MF, ATP6V1A, AURKA, AXDND1, B3GNT5, BAALC, BACE2, BAG5, BAIAP2L1, BCAR1, BCL9, BCR, BDKRB2, BHMT, BIRC2, BIRC5, BLTP1, BMP6, BMPR2, BNIP3, BRAF, BTG2, C11orf21, C1GALT1C1, C1QB, C5, C6orf52, CA2, CACNA1E, CACNB2, CACNG8, CAMK2D, CANT1, CANX, CAPN13, CARD6, CARM1, CASKIN2, CCDC14, CCDC166, CCL19, CCN2, CCNB2, CCNC, CCNE1, CCNO, CCR4, CCT6A, CD2AP, CD34, CD48, CD63, CD86, CDC20, CDC25A, CDC27, CDC40, CDCA7, CDH10, CDH23, CDH4, CDIN1, CDR2L, CDS2, CEBPD, CEBPG, CENPA, CENPM, CENPP, CEP15, CERK, CETN2, CFB, CFLAR, CGRRF1, CHN1, CHST14, CHST5, CKAP2L, CLDN1, CLDN4, CLDN5, CLEC2B, CMC2, CNNM2, CNOT8, CNRIP1, COBL, COPS8, COTL1, COX8A, CPSF4, CPT1A, CPT1C, CRBN, CREB5, CRHBP, CRYZ, CSE1L, CSPG4, CTLA4, CTNND2, CTSC, CUTC, CXCL12, CXCL8, CXCR4, CYB561A3, CYTH3, DAZL, DBNDD1, DCLK1, DCLRE1B, DCP2, DDX39A, DDX41, DDX54, DECR1, DEF6, DEPDC1, DGAT2, DHRS13, DHX9, DIDO1, DMWD, DNAJB6, DOK1, DPY19L1, DRG1, DSC2, DSE, DSTN, DTNBP1, DYNLT1, EBNA1BP2, ECT2, EDC4, EEF2, EFEMP1, ELOC, EMC6, EPHA2, EREG, ERG, ERN1, ETF1, ETV1, EXO1, F11R, F13A1, FABP4, FABP5, FAM114A1, FAM20A, FAM217A, FARP1, FARP2, FAT1, FBXO11, FCAR, FCGR2A, FCHSD2, FGF12, FGF9, FGL2, FGR, FKBP4, FLNB, FN1, FOSL1, FOXG1, FOXL1, FOXM1, FOXP1, FRYL, FUT8, FXYD3, G0S2, GABBR2, GALE, GALK1, GAS6, GAS7, GATA4, GATD1, GATD3, GBE1, GBP6, GCHFR, GDF15, GFPT1, GFRA1, GH1, GHRHR, GINS1, GJA1, GLA, GLIPR1, GLIPR2, GMEB2, GML, GNAI2, GNGT1, GNGT2, GOLGA3, GP1BA, GPATCH1, GPD1, GPR15LG, GPR21, GPRC5A, GRAMD1B, GRB2, GRIPAP1, GSE1, GTF2E2, H1-0, H2AZ1, H2BC18, H2BC21, HADH, HAND1, HAPSTR1, HBQ1, HCK, HDLBP, HGF, HHEX, HIRA, HIRIP3, HLX, HMGN4, HNRNPK, HOMER3, HOXA10, HPCAL1, HPD, HPGDS, HPS4, HR, HSD17B1, HSD17B4, HSF4, HSP90AB1, HSPA9, HTATIP2, HTR7, HYOU1, ID1, ID2, IDH2, IGFBP4, IGFBP6, IL13RA1, IL18, IL1B, INSM1, INTS5, IPCEF1, IPO9, IQGAP1, IRF1, IRF7, IRF8, IRS1, ITGA5, ITGAE, ITGB2, ITM2B, ITPKA, ITPKB, ITPR2, JARID2, JPT1, KAT6A, KATNBL1, KCNAB1, KCNE5, KCNJ3, KCNMA1, KCTD17, KDM7A, KHSRP, KIF26A, KIN, KLHL36, KLK6, KNL1, KNTC1, KPNB1, KRAS, L1TD1, LAMA1, LARP6, LARP7, LASP1, LCE3A, LCK, LCORL, LCP1, LDLRAD4, LLPH, LMAN1, LPAR4, LRP11, LRP8, LRPAP1, LRRC37A3, LRRK1, LTB, LTB4R2, LYN, LYPD1, MAB21L3, MADCAM1, MAF1, MAGEA6, MAOB, MAP1A, MAP6, MAPK1, MAPK7, MAPK8, MAPRE2, MARF1, MATCAP2, MAZ, MB21D2, MBD1, MBL2, MCC, MCFD2, MCM4, MDH2, MDK, MELK, MET, MICAL2, MIS12, MIS18BP1, MKKS, MLANA, MLLT10, MLLT11, MMD, MMP3, MON1B, MRPL3, MRPS12, MRPS2, MRPS7, MTCL2, MTERF2, MTFMT, MTUS1, MYDGF, MYEOV, MZT1, NABP1, NBN, NCOA3, NDC1, NDRG1, NDUFA10, NDUFAF3, NEK3, NELFA, NEU1, NEXMIF, NFE2L3, NFIL3, NFKBIA, NFKBIZ, NIP7, NLE1, NNMT, NOLC1, NOP56, NOPCHAP1, NPR2, NPR3, NPY1R, NRDC, NRXN3, NSMAF, NSUN4, NT5E, NTRK2, NUAK1, NUDC, NUF2, NUFIP1, NUPR1, OAS2, ODAD1, OGFR, OGT, OLFML2B, OPN1LW, OPTN, OR1N2, OR52I1, OR8U1, ORC1, OSBPL10, OTOR, OTULINL, P2RX1, PACSIN2, PAIP2, PAK1IP1, PAK5, PAPOLA, PBX2, PCDHB16, PCMTD1, PCSK5, PDCD10, PDE9A, PDGFD, PDIA3, PELI1, PFN1, PHLDB2, PIGR, PIGV, PIK3AP1, PIK3C3, PIK3CD, PIPOX, PKNOX1, PKP4, PLA2G4A, PLAUR, PLK4, PLXNC1, PMP22, PNLIPRP2, PNPLA4, PNPLA7, PNRC1, POLB, POLD1, POLR1B, POLR2D, POPDC3, PPA1, PPP1R8, PPP2R1A, PPP2R2A, PPP2R3B, PRKAA1, PROS1, PRPF19, PRPS1, PRSS12, PSEN1, PSMA4, PSMD10, PSMD11, PSMD3, PSME1, PTPN1, PTPN11, PTPRA, PTPRC, PTPRK, PTPRS, PWP1, PWWP2A, PXDC1, PXN, PXYLP1, QDPR, QKI, QRFP, QSOX1, RAB22A, RAB27B, RABEPK, RABGAP1, RABGEF1, RAC1, RAD51AP1, RALGAPA1, RAN, RANBP3, RAPGEF4, RASGRP1, RBBP8, RBFOX1, RBFOX2, RFX2, RHOC, RMND1, RNASE1, RNF11, RNF121, RNF144B, RNF187, RPA3, RPL15, RPL28, RPS4X, RPS7, RRAD, RRAS2, RTKN, RTN1, RTN2, S100A4, S1PR4, SAMHD1, SCML1, SCN1B, SDC1, SEC13, SEC16A, SEH1L, SELENOP, SEMA3C, SEMA3D, SEMA5A, SEPTIN2, SERF2, SEZ6L2, SFR1, SFRP1, SGK1, SGO2, SH2D3A, SH3BP2, SH3BP4, SH3BP5, SIK3, SINHCAF, SIVA1, SKP1, SKP2, SLC15A3, SLC17A1, SLC1A6, SLC20A1, SLC25A14, SLC25A39, SLC25A4, SLC25A6, SLC28A1, SLC2A1, SLC2A2, SLC2A4, SLC30A3, SLC44A4, SLC6A15, SLC7A2, SLC8A1, SLCO1B3, SLFN5, SLK, SLMAP, SMC1A, SMC2, SMG7, SMNDC1, SMTN, SNAP23, SNAP29, SNRPD2, SNTB2, SNU13, SNW1, SNX10, SNX2, SOCS6, SORBS1, SORBS2, SORD, SORL1, SPDEF, SPIC, SPOCK2, SPRY1, SPRYD7, SPTLC2, SRD5A1, SRGAP2, SRPX2, SRSF6, SRSF9, SSBP2, SSR4, ST3GAL6, ST6GAL1, STAT1, STK10, STMN1, STOM, SULF1, SULF2, SUN2, SYNGR3, SYPL1, TACC1, TACO1, TAF1A, TAF2, TANK, TAP1, TBC1D22B, TBC1D24, TBCD, TBX20, TCEA1, TCIM, TCP1, TEAD4, TESK1, TGIF1, THRAP3, THRSP, TICRR, TIMM17A, TIMP2, TLE4, TLL2, TLN1, TM6SF1, TMC6, TMEM176B, TMEM222, TMEM45A, TMEM45B, TMSB10, TMSB4X, TNFRSF11B, TNFRSF12A, TNS3, TOM1L2, TP53, TPST2, TPTE2, TRA2A, TRAT1, TRIM29, TRIM55, TRMT61A, TRPV2, TTC1, TUBG2, TUSC2, TXNIP, TYROBP, TYRP1, UBE2G2, UBE2L6, UBQLN2, UBR5, UBXN10, UGCG, UGT2B4, UQCR11, UQCRC2, URM1, USP1, USP10, VASH2, VCAM1, VEGFC, VPS37A, VRK1, VSTM4, WARS1, WASF1, WDR1, WDR46, WFS1, WNK1, WNT10A, WWOX, XAB2, XKR7, XRCC3, XRCC5, YKT6, ZDBF2, ZFP1, ZFR, ZNF148, ZNF205, ZNF34, ZNF598, ZNF652, ZNF83

Column: 1476-4598-12-70-S6.xlsx-c2_all_v3_1_symbols_7ARACNE_FAe-Unnamed_143
Genes (740): ABCF2, ABHD17C, ABHD2, ABTB2, ACADVL, ACAT2, ACKR1, ADAM17, ADAMTS4, ADORA2A, ADRB2, AFDN, AGO4, AIDA, AK5, AKR1A1, AKR1E2, ALCAM, ALDH1A3, ALDOC, ANK2, ANK3, ANKRD55, ANOS1, ANTXR1, AP2S1, APIP, APLP2, APOA1, APP, AQP8, ARHGAP11A, ARHGAP12, ARMC6, ARNT2, ARPC1B, ARRDC4, ARTN, ASAH1, ATAT1, ATF3, ATF6, ATOSA, ATP11C, ATP5ME, ATP5PF, AUTS2, AZIN1, B3GAT1, B4GALNT2, BAK1, BARX2, BBOX1, BCL2, BCL3, BECN1, BEST1, BHLHE40, BIN1, BLTP1, BMERB1, BRAF, BRD2, BST2, BTBD2, BTBD7, BTG1, C14orf132, C1orf198, C3AR1, C4A, C4orf33, CACNA1E, CACNA2D2, CAP1, CAP2, CAPG, CAPRIN1, CAPZA1, CAPZB, CARS1, CAV2, CBR1, CCDC126, CCL19, CCL20, CCN1, CCNA1, CCNB1, CCND1, CCNE2, CCNG1, CCT6A, CD1E, CD38, CD3D, CD47, CD63, CD9, CDC42EP2, CDC45, CDCP1, CDHR3, CDK1, CDK14, CDK6, CEACAM8, CENPC, CENPE, CENPM, CENPV, CEP135, CFAP91, CFDP1, CH25H, CHCHD3, CHEK1, CHMP5, CHRNA1, CIDEC, CIRSR, CISD2, CISD3, CKAP4, CKS1B, CLCN3, CLDN2, CLIP1, CLPS, CLTB, CLVS1, CMTM3, CNDP2, CNEP1R1, CNGA3, COL11A2, COL4A2, COL5A2, COLEC10, COX11, COX8A, COXFA4L2, CPEB1, CPSF4, CRABP2, CRB2, CREM, CSRP2, CTH, CUEDC2, CXCL9, CXCR6, CYB5R1, CYP27C1, CYTH1, DBN1, DBNDD2, DCAF11, DCTN1, DDAH1, DDIAS, DDN, DDX60, DEK, DHX15, DHX58, DIO2, DNAH3, DNTT, DPP8, DQX1, DSP, DUSP10, DUSP2, DUT, E2F5, EARS2, EDNRA, EEIG1, EFR3A, EGFR, EGLN1, EID1, EIF3K, ELOB, ELP1, EME2, EMG1, EMP3, ENO2, ENSA, EPB41L2, EPCAM, EPHX2, EPPK1, EPS15L1, ERBB4, ERCC6L, ETHE1, EXOSC8, EZH2, FADS1, FAM107A, FAM53C, FANCG, FANCI, FAP, FBLN2, FBN2, FBXL3, FBXO2, FCER1G, FCGR1A, FCRLA, FDX1, FEM1B, FEZ1, FGB, FGF1, FGF20, FGF9, FGL1, FGL2, FKBP10, FLI1, FMNL2, FMOD, FTCD, FTL, FXR1, FYRD1, FZD1, GADD45A, GALNT7, GAST, GATA3, GATA4, GCDH, GCH1, GDF15, GGCX, GH2, GINS2, GJB3, GKAP1, GLB1, GLCE, GLRX3, GLS, GLT8D1, GMCL2, GMPS, GNA15, GNB1, GNG7, GPAT2, GPC1, GPCPD1, GPD1L, GPM6B, GPNMB, GRB7, GRHPR, GRWD1, GSK3A, GSK3B, GSTA4, GSTM1, GSTP1, GSTZ1, GTF3A, GUCA1B, GYPC, H3-3A, HAUS3, HDAC1, HES1, HES6, HGH1, HIBCH, HIF3A, HINFP, HIPK3, HJURP, HLA-DPA1, HLX, HMBOX1, HMG20A, HMGCR, HOMER2, HOXB13, HPS4, HS3ST3A1, HS3ST3B1, HSD17B10, HSPA9, HSPBP1, HSPD1, HSPE1, ICA1, IDI1, IDUA, IFI16, IFIT3, IFNA5, IFNGR2, IGDCC4, IGF2BP1, IKBKB, IL13RA1, IL17RB, IL18R1, IL21, IL2RA, IL7R, IMMP2L, IPO4, IQCF5, IRX4, ITGA1, ITGA9, ITGB4, ITM2B, ITPKA, ITPKC, ITPR2, JPT1, JUNB, KBTBD11, KCNJ2, KCNJ4, KCNN4, KIAA0319, KIAA0930, KIF1B, KIF23, KIF2A, KIF3A, KIF4A, KISS1, KLC2, KLF10, KLF9, KLHL2, KLHL22, KLRD1, KNL1, KREMEN1, KRT17, KRT19, KRT5, KY, LAMB2, LAMP1, LAPTM4A, LBX2, LDHB, LHPP, LILRA1, LIPA, LITAF, LMCD1, LMNA, LMNB2, LMO2, LPCAT1, LPIN3, LRBA, LRRC4C, LRRC8C, LRRN4CL, LSM12, LTBP3, LYN, MAP2K1, MAP3K5, MAP4K5, MAPK3, MAPK7, MCEE, MCHR1, MCM5, MDFIC, MDH2, MED7, MEOX1, MGLL, MICAL2, MIF, MKRN3, MME, MOGS, MPZL1, MRGPRX3, MRPL19, MRPL9, MRPS18B, MRPS21, MT2A, MTHFD1, MTOR, MTUS1, MUC1, MUC16, MX1, MYB, MYC, MYO9A, MZT1, MZT2B, NAA16, NCALD, NCK2, NDUFA6, NDUFA8, NDUFAB1, NECAB2, NECTIN4, NEDD4L, NEK4, NFE2L2, NFIA, NIT1, NKX2-6, NLGN2, NME3, NME7, NOD2, NOL8, NPAS2, NPAS3, NPR2, NPY5R, NRGN, NT5E, NTN1, NTS, NUDT5, NUDT7, NUP160, NXN, OLFM1, OPALIN, OR10A5, OR51B5, OR5AS1, OR6B3, OR6C6, ORC2, OS9, OSBPL10, OTULINL, P2RX3, PALMD, PAX3, PCBD2, PCLAF, PDCD4, PDCD5, PDE10A, PDE4B, PDK3, PENK, PFAS, PFDN5, PHLDA1, PHLDA3, PIK3AP1, PIK3CG, PIK3R2, PIN1, PIP4K2C, PITPNM2, PKP1, PLA2G2A, PLA2G6, PLAGL1, PLCH1, PLET1, PLK1, PLSCR1, PMP22, PNPO, POGLUT1, POLD2, POLE, POLE4, POLR2I, POMZP3, POP1, PPARA, PPIG, PPP1R11, PPP2CB, PPP2R1B, PPP2R2C, PPP2R5A, PPP3CA, PPP5C, PRF1, PRG4, PRKCD, PRKCQ, PRKD3, PRKDC, PROM2, PRPF18, PRPS2, PRSS23, PSEN2, PSMA1, PSMB10, PSMD11, PSMD12, PSMD4, PTAFR, PTGER4, PTHLH, PTP4A2, PTPN12, PTPRE, PUM3, PYCR1, PYCR3, RAB11FIP1, RAB29, RAB31, RAC1, RACGAP1, RAD54B, RAI14, RAPGEF2, RARA, RBL1, RBM15, RBM5, RBM8A, RCBTB2, RDH11, RECK, REEP1, RET, RGN, RGR, RGS3, RHOBTB3, RHOU, RHPN1, RIC8A, RIOK3, RIPOR3, RIT1, RNASE1, RNASET2, RND3, RNF25, ROCK1, ROS1, RPL17, RPL23A, RPP25, RPS16, RPS27, RRM2, RSPO2, RUFY2, S100A11, SAA1, SAC3D1, SAFB2, SAMD4A, SASS6, SCG5, SCNN1G, SDHB, SEH1L, SELPLG, SERPINA1, SF3B5, SFPQ, SGK1, SGSH, SH3KBP1, SKA1, SKA3, SKP1, SLC12A9, SLC16A10, SLC19A1, SLC1A7, SLC20A2, SLC25A4, SLC25A6, SLC29A2, SLC2A5, SLC36A1, SLC39A4, SLC39A6, SLC7A5, SLC7A6, SLC9A1, SLCO4A1, SLPI, SMC1A, SMC2, SMC3, SMYD2, SNCA, SNRPD1, SNX5, SOCS3, SOX4, SPARCL1, SPDYE8, SPIB, SPRED2, SPRR2A, SQLE, SRD5A1, SRP9, SRRT, SRSF8, ST3GAL6, ST8SIA1, STAT5A, STIL, STX11, SULT1B1, SUPT7L, SYBU, SYNE1, TAC1, TAGLN3, TAL1, TAP1, TATDN2, TBC1D8, TBCB, TBX2, TC2N, TCAF1, TCHHL1, TCN2, TEK, TENT4A, TERF2IP, TES, TEX14, TF, THUMPD1, TIMP2, TINAGL1, TIPE2, TK1, TKTL1, TLE6, TLL2, TM4SF1, TMED10, TMEM106B, TMEM176B, TMEM230, TMEM41B, TMEM63A, TMF1, TMPO, TMPRSS2, TMSB15A, TMSB4X, TMT1A, TNFAIP8, TNFRSF19, TNFRSF8, TNFSF9, TNNT1, TNS1, TNXB, TOMM40, TOR1B, TP63, TPD52, TPI1, TPM1, TRAF1, TRAM2, TRAPPC11, TRIB1, TRIM3, TRRAP, TSC22D3, TSEN54, TSPOAP1, TTC13, TTYH1, TUBB3, TUSC3, TXNIP, U2AF2, UBA2, UBE2I, UBE2M, UBE2S, UBE2Z, UBR7, UNC5A, USP30, USP7, UTP14A, UTRN, VAMP5, VANGL2, VAV2, VEGFB, VPS37A, VTI1B, WARS1, WBP2, WDFY1, WIPI1, WNT10A, WSB2, WT1, XPO1, XRN1, YPEL1, ZCCHC9, ZDHHC7, ZFAND5, ZFAND6, ZMYND11, ZNF134, ZNF143, ZNF146, ZNF207, ZNF217, ZNF331, ZNF395, ZNF430, ZNF91, ZZEF1
